Source: Rummagene, which extracts columns of genes from supplementary tables. Genes are given as human symbols even where the study used another organism, and not in the table's order.

Genes (86): ACOT9 ACY1 AHCY AK2 ALDH18A1 AMD1 ASNS CAD CBS COX5A COX6B2 COX7A1 COXFA4L2 CP CTPS1 CUBN DHFR DHTKD1 DTYMK ENO1 FLAD1 GAPDH GART GFPT1 GFUS GLDC GLS GLS2 GMDS GMPS GPI GSTA4 GSTP1 HK3 HMBS HS2ST1 HSD17B14 IDH2 IDO1 IMPA2 LDHA LYPLA1 MCCC2 MTHFD2 NME1 NME2 NPL NT5DC2 NUDT1 NUDT21 NUDT5 OAS2 PAICS PDE9A PDSS1 PDXK PFKP PGK1 PHGDH PHYKPL PIPOX PKM PLA2G7 PON2 PRDX4 PSAT1 PSPH PYCR1 RRM2 SEPHS1 SHMT2 SMS SOD2 SQLE SRD5A1 SULF1 SULT1C4 TALDO1 TK1 TPI1 TYMS UCK2 UGGT1 UPP1 UQCRH VDAC1
Column: NIHMS313086-supplement-5.xlsx-Pool_1-Gene_Symbol
Caption: with at least 75% of the shRNAs targeting these genes scoring (Fig. 1d and **Supplementary Table 3**)

Genes (39): ABCA1 ABCC1 ABCC4 ABCE1 AQP9 ATP11A ATP2A2 ATP2C1 FOLR1 ITPR3 KCNK5 KCTD5 SLC11A1 SLC12A7 SLC12A8 SLC15A1 SLC16A1 SLC16A3 SLC25A1 SLC25A13 SLC25A37 SLC26A9 SLC2A1 SLC2A3 SLC2A5 SLC34A2 SLC35A2 SLC35F2 SLC43A3 SLC44A2 SLC5A6 SLC6A8 SLC7A1 SLC7A5 SLCO4A1 TAP1 TRPM2 TTYH3 VDAC1
Column: NIHMS313086-supplement-5.xlsx-Pool_2-Gene_Symbol
Caption: with at least 75% of the shRNAs targeting these genes scoring (Fig. 1d and **Supplementary Table 3**)

Genes (20): ABCE1 AMD1 AQP9 COX6B2 CTPS1 CUBN GAPDH GFUS GLS2 GSTA4 HSD17B14 MTHFD2 PDE9A PHGDH PYCR1 SEPHS1 SLC15A1 SOD2 TPI1 VDAC1
Column: NIHMS313086-supplement-5.xlsx-Screen_Summary-Genes_Scoring_In_Vitro
Caption: with at least 75% of the shRNAs targeting these genes scoring (Fig. 1d and **Supplementary Table 3**)

Genes (16): CTPS1 GAPDH GLS2 GMPS NUDT5 PHGDH PLA2G7 PYCR1 SEPHS1 SLC15A1 SLC16A3 SOD2 TALDO1 TPI1 TTYH3 VDAC1
Column: NIHMS313086-supplement-5.xlsx-Screen_Summary-Genes_Scoring_In_Vivo
Caption: with at least 75% of the shRNAs targeting these genes scoring (Fig. 1d and **Supplementary Table 3**)

Genes (132): ABCA1 ABCC1 ABCC4 ABCC5 ABCE1 ABCG1 ACOT9 ACY1 AHCY AK2 ALDH18A1 AMD1 AQP9 ASNS ATP11A ATP2A2 ATP2C1 ATP5MC3 CAD CBS COX5A COX6B2 COX7A1 COXFA4L2 CP CTPS1 CUBN DHFR DHTKD1 DTYMK ENO1 FLAD1 FOLR1 GAPDH GART GFPT1 GFUS GLDC GLS GLS2 GMDS GMPS GPI GSTA4 GSTP1 HK3 HMBS HS2ST1 HSD17B14 IDH2 IDO1 IMPA2 ITPR3 KCNK5 KCTD5 LDHB LYPLA1 MCCC2 MTHFD2 NME1 NME2 NPL NT5DC2 NUDT1 NUDT21 NUDT5 OAS2 PAICS PDE9A PDSS1 PDXK PFKP PGK1 PHGDH PHYKPL PIPOX PKM PLA2G7 PON2 PRDX4 PSAT1 PSPH PYCR1 RRM2 SEPHS1 SHMT2 SLC11A1 SLC12A7 SLC12A8 SLC15A1 SLC16A1 SLC16A3 SLC25A1 SLC25A13 SLC25A36 SLC25A37 SLC25A5 SLC26A9 SLC2A1 SLC2A3 SLC2A5 SLC34A2 SLC35A2 SLC35F2 SLC38A1 SLC43A3 SLC44A1 SLC44A2 SLC4A4 SLC5A6 SLC6A8 SLC7A1 SLC7A5 SLCO4A1 SMS SOD2 SQLE SRD5A1 SULF1 SULT1C4 TALDO1 TAP1 TK1 TPI1 TRPM2 TTYH3 TYMS UCK2 UGGT1 UPP1 UQCRH VDAC1
Column: NIHMS313086-supplement-4.xlsx-High_priority_genes-Gene_Symbol
Caption: selected to define a high priority set of 133 metabolic enzyme and transporter genes (**Supplementary Table 2**)

Paper: PMC3353325
